Paper: PMC6207660
Gene lists read by software from the paper's tables and supplementary files (Rummagene). Names were converted to human gene symbols, whatever the organism studied; row order is not kept.

Column: 41598_2018_34418_MOESM3_ESM.xlsx-Kochen_sig-Gene_Symbol
Caption: Supplemental Table 2
Genes (1232): ABCA1, ABCB10, ABCC3, ABCG1, ABHD17C, ABHD2, ABHD6, ABL2, ABLIM1, ABTB3, ACACB, ACKR3, ACLY, ACSL4, ACTA2, ACVR1, ADAM12, ADAM19, ADAM33, ADAMTS1, ADAMTS10, ADAMTS12, ADAMTS3, ADAMTS4, ADAMTS5, ADAMTS6, ADAMTSL1, ADCY4, ADCY9, ADD3, ADGRA2, ADGRA3, ADGRG1, ADGRL4, ADIRF, ADRB2, ADSS2, AGO2, AGPS, AHNAK, AHR, AK5, AKAP12, ALCAM, ALDH1A1, ALDH1L2, ALDH3A1, ALDH3A2, ALPK2, AMD1, AMIGO2, AMOT, AMTN, ANGPTL1, ANGPTL4, ANK1, ANKH, ANKRD13A, ANKRD29, ANTXR1, ANXA11, ANXA4, APCDD1, APCDD1L, APOBEC3C, APOBEC3D, APOL6, AR, AREG, ARHGAP18, ARHGAP28, ARHGAP29, ARHGAP6, ARID5A, ARID5B, ARL4C, ARL5B, ARL8B, ARMC9, ARRDC4, ARSJ, ASF1A, ASL, ASPHD2, ATF3, ATOSB, ATP1B1, ATP2A3, ATP2B4, ATP6V0B, ATP6V1B2, ATP6V1C1, ATP6V1G1, ATP8B1, ATRNL1, AUTS2, AZIN2, B3GALT1, B3GNT2, B4GALT1, BAHCC1, BBS9, BCAT1, BCAT2, BCL2, BCL2A1, BGN, BHLHE40, BIRC3, BLOC1S2, BLVRB, BMAL1, BMF, BMP2, BMP4, BMP6, BMPER, BMPR1B, BMPR2, BOC, BOK, BPGM, BTBD2, BTG2, C11orf68, C17orf58, C17orf67, C1orf198, C1orf21, C3, C5AR2, CABYR, CACHD1, CADPS, CALCRL, CAMK1D, CAMK2D, CAMK2G, CAMK4, CAMKK2, CAMTA2, CAP2, CAPN2, CARMIL1, CASTOR1, CAT, CAV1, CAVIN1, CAVIN2, CAVIN3, CAVIN4, CBFB, CBLN2, CBLN3, CCBE1, CCDC102B, CCDC107, CCDC71L, CCDC85B, CCL11, CCL20, CCN1, CCN4, CCN5, CCNA2, CD24, CD248, CD274, CD47, CD55, CDC14B, CDC25B, CDC42EP4, CDC42EP5, CDC42SE1, CDH2, CDH24, CDH6, CDK14, CDK17, CDYL2, CEBPB, CEMIP, CEMIP2, CENPF, CENPK, CENPT, CEP112, CEP152, CEP170, CEP97, CERK, CHMP1B, CHRNA9, CHST11, CHST15, CHST3, CITED2, CLCA2, CLCF1, CLDN1, CLDN11, CLEC2B, CLIP4, CLTB, CMBL, CMKLR1, CMTM3, CMTM4, CNKSR3, CNN2, CNTN3, CNTNAP1, COL10A1, COL14A1, COL1A1, COL4A1, COL4A2, COL7A1, COL8A2, COLEC12, COMP, COPZ2, COQ10B, COX7A1, CPA4, CPEB4, CPED1, CPXM2, CRABP2, CRACR2A, CREB3L1, CREB3L2, CREG1, CRIM1, CRISPLD2, CRLF1, CROT, CRYZ, CSF1, CSGALNACT1, CSGALNACT2, CSPG4, CSRNP1, CTHRC1, CTNNAL1, CTNNB1, CTNS, CTPS1, CTSC, CUEDC1, CUL4B, CXCL12, CXCL13, CXCL3, CXCL5, CXCL6, CXCL8, CXCR4, CXXC5, CYB5A, CYGB, CYP1B1, CYP26B1, CYP7B1, CYRIA, CYTL1, DAAM1, DACT1, DAPK1, DBP, DCBLD1, DCLK2, DDAH1, DDR2, DDX21, DENND2A, DENND4A, DENND6B, DEPDC1, DGKI, DHCR24, DHCR7, DHRS3, DHRS4L2, DIPK1A, DIXDC1, DKK1, DNAH5, DNAI3, DNAJB11, DNAJB9, DNAJC18, DNAJC3, DNAJC6, DNER, DNMBP, DOCK1, DOCK2, DOCK4, DPF3, DPT, DPYD, DPYSL2, DRAXIN, DSEL, DSG2, DTNA, DTX4, DUSP10, DUSP3, DUSP4, DUSP5, DUSP6, DYNLT3, EAF1, EBF1, ECE1, ECH1, EDEM1, EDNRA, EDNRB, EEIG2, EFEMP1, EFNA5, EFNB1, EHBP1, EHD2, EHD3, EIF2AK4, ELFN1, ELMOD1, ELOVL2, ENC1, ENOX1, ENPP1, ENTPD3, EPB41L2, EPG5, EPGN, EPHA3, EPHB4, EPHX1, EPS8, ERAP2, EREG, ERN1, ERRFI1, ESM1, ETFB, ETFDH, ETS1, ETS2, ETV1, ETV4, EVC, EVI5, EYA1, F2RL1, F3, FADS1, FAM162B, FAM171B, FAM180A, FAM20A, FAM43A, FAP, FARP1, FAT1, FBN2, FBXL7, FBXO17, FBXO32, FBXW10B, FDCSP, FER1L6, FERMT1, FGF10, FGF18, FGF2, FGF5, FHIP1A, FJX1, FLG, FLNC, FLOT2, FLRT3, FLT3LG, FMN2, FMOD, FNDC1, FOS, FOSB, FOXO1, FOXP1, FOXQ1, FRMD4A, FRRS1, FSCN1, FST, FSTL3, FURIN, FYCO1, FZD2, FZD7, GAB2, GABARAPL1, GADD45A, GADD45B, GAL3ST4, GALNT1, GALNT5, GALNT7, GALT, GAMT, GAS6, GBP2, GBP3, GCLM, GCNT1, GDF15, GDF5, GDNF, GEM, GEN1, GFPT1, GFPT2, GJA1, GK, GLA, GLDN, GLIS3, GLTP, GM2A, GMNN, GNA13, GNG11, GOLGA8Q, GOPC, GPAM, GPNMB, GPR137B, GPR161, GPR176, GPR183, GRAMD2B, GRB14, GREB1L, GREM2, GSN, GSTO1, GULP1, H2AC11, HACD4, HAPLN3, HBEGF, HCFC1R1, HCFC2, HDGFL3, HDIP1, HEATR6, HEBP2, HECTD2, HECW2, HEG1, HERC3, HGF, HIF1A, HIPK2, HIVEP2, HK2, HMCN1, HMGN3, HMGXB3, HMOX1, HNMT, HOMER1, HS3ST3A1, HS6ST1, HSBP1L1, HSD11B1, HSPA12A, HSPA13, HSPB1, HTRA3, HYOU1, ID1, ID3, ID4, IER3, IFFO1, IFIH1, IFITM2, IFT57, IGDCC4, IGF1, IGFBP3, IKBKE, IL10RB, IL11, IL11RA, IL17RC, IL20RB, IL24, IL33, IL34, IMPA2, INHBA, INSIG1, INSIG2, INSYN2B, IRAK1BP1, IRAK2, IRF2BP2, IRS2, ITGA2, ITGA8, ITGB3, ITPRIP, IVNS1ABP, JAG1, JARID2, JMJD1C, JUNB, KANK4, KAT2B, KCNG1, KCNH1, KCNJ15, KCNJ2, KCNK2, KCNN4, KCTD9, KDM1B, KDM6B, KDM7A, KDSR, KIAA0513, KIAA1614, KIAA1671, KIF13A, KIFAP3, KIT, KITLG, KLF6, KLF9, KLHL2, KLHL21, KLHL24, KLHL26, KLHL7, KRT19, KRTAP1-5, LAMA1, LAMA3, LAMC1, LAPTM5, LASP1, LAYN, LDAF1, LDB2, LDLR, LGR4, LHFPL2, LHFPL6, LIF, LIMK1, LIMS1, LMCD1, LMNA, LMOD1, LOXL1, LOXL4, LPXN, LRP12, LRP4, LRP5, LRRC15, LRRC17, LRRC2, LRRC32, LRRK2, LRRN4CL, LSAMP, LTBP1, LXN, LYPD3, LYSET, MAF, MAN1C1, MANBA, MANF, MANSC1, MAP1A, MAP3K2, MAP3K4, MAP3K5, MAP3K6, MAPK3, MAPRE2, MARCHF8, MASP1, MBD4, MBOAT1, MCC, MCL1, MCTP2, MCUB, MED13, MEDAG, MEGF10, MET, METTL9, MEX3B, MFAP3L, MFSD12, MFSD2A, MGAT5, MGP, MINDY2, MINK1, MINPP1, MKX, MLLT11, MLLT3, MLXIP, MMD, MMP1, MMP10, MMP13, MMP14, MMP16, MMP3, MN1, MOB3A, MORC4, MOSPD1, MOV10, MPC2, MPLKIP, MPP4, MPZL1, MR1, MRGPRF, MRTFB, MSN, MT1X, MT2A, MTAP, MTCL1, MTX3, MUC1, MXRA5, MYBL1, MYL9, MYLK, MYO10, MYO1B, MYO1C, MYO1D, MYO6, MYOF, N4BP2, NABP1, NAGA, NAMPT, NAV2, NAV3, NCKAP1, NCKAP5, NCR3LG1, NCS1, NDFIP2, NDRG3, NDST2, NECTIN3, NEDD4L, NEK7, NEMP1, NEO1, NET1, NETO2, NFATC2, NFE2L3, NFIB, NFIX, NFKBIA, NFX1, NHSL2, NIBAN1, NID2, NIPAL3, NKD1, NLRP1, NLRP10, NMB, NMT2, NNMT, NOTCH2, NOX4, NPC1, NPM2, NPTX1, NQO1, NR1D1, NR4A1, NR4A2, NR4A3, NRIP3, NRP2, NTN1, NTN4, NTNG1, NTPCR, NUAK1, NUAK2, NUDT1, NUMBL, NXN, NXPE2, NYNRIN, ODAPH, OLFM2, OLFML1, OLFML2A, OPN3, OPTN, OR1J2, OR1J4, OR5B21, OSBPL1A, OSBPL3, OSGIN2, OSMR, OSR1, OSTM1, OXTR, P4HA3, PAG1, PAMR1, PANK3, PARD3B, PAX9, PCBP4, PCDH18, PCDH19, PCGF3, PDE10A, PDE1C, PDE4DIP, PDE5A, PDE8A, PDGFC, PDGFD, PDGFRA, PDPN, PDZRN3, PEAR1, PER2, PER3, PEX3, PFKFB3, PFKFB4, PGBD5, PGM2L1, PGRMC1, PHLDA3, PHTF2, PI4K2A, PID1, PIERCE2, PIEZO2, PIGZ, PIK3CD, PITPNC1, PKIG, PKP4, PLAAT4, PLAT, PLAUR, PLCB1, PLCB4, PLCD4, PLD2, PLEC, PLEK2, PLEKHA1, PLEKHA3, PLEKHA5, PLEKHA6, PLEKHB2, PLEKHG4, PLK2, PLOD2, PLPP3, PLPP4, PLXDC2, PLXNA1, PLXNA2, PLXNB2, PMEPA1, PMP22, PNMA1, PNP, PNPLA4, POLH, POLI, POLR1G, POLR2L, POMK, POMT2, PORCN, POSTN, PPA1, PPIC, PPIP5K1, PPL, PPP2R1B, PPP4R4, PRDM1, PREPL, PREX1, PRG4, PRICKLE2, PRKCE, PRKD1, PRKG1, PRL, PRMT2, PRSS12, PRXL2A, PRXL2C, PSIP1, PSMB10, PSTPIP2, PTGDR, PTGER2, PTGES, PTGIS, PTGR1, PTGS1, PTGS2, PTHLH, PTP4A1, PTPRD, PTPRN, PTPRU, PTX3, PUS7L, PXDN, PXK, PXMP4, PYCARD, PYGL, RAB27B, RAB30, RAB31, RAB38, RAB8B, RALA, RALGPS2, RANBP9, RANGAP1, RASA4B, RASD1, RASD2, RASEF, RASGRF2, RASGRP3, RASL11A, RASSF2, RASSF8, RB1CC1, RBMS2, RBMS3, RCAN1, RCAN2, RCAN3, RCC2, RECK, RERG, RETREG1, REV3L, RFLNB, RFTN2, RFX8, RGCC, RGMB, RGS10, RGS2, RGS9, RHOB, RICTOR, RIN2, RIPK2, RNF115, RNF144A, RNF144B, RNF150, RNF152, ROBO1, ROCK2, ROGDI, ROR1, RORB, RPS6KA3, RRAGD, RRAS, RSPO1, RSPO3, RSU1, RTL5, RTTN, RUNX1T1, RUNX3, RXFP1, S100A10, S100A4, SAMD4B, SARAF, SAT1, SCAI, SCARA3, SCD, SCFD2, SCML1, SCN11A, SCN2A, SCN8A, SCN9A, SCRN1, SCX, SDC1, SDC4, SDE2, SECTM1, SELENBP1, SELENOI, SELENOW, SEMA3C, SEMA5A, SEMA7A, SERINC5, SERPINE1, SFRP4, SGCG, SGCZ, SGIP1, SGK1, SGMS2, SGO1, SGPL1, SGSH, SH2D4A, SH3D19, SH3PXD2A, SH3PXD2B, SHANK2, SIK1, SIK2, SINHCAF, SIPA1L1, SIPA1L2, SIPA1L3, SIX2, SKIL, SKP2, SLC12A2, SLC12A8, SLC14A1, SLC16A6, SLC18A2, SLC19A2, SLC1A1, SLC1A5, SLC20A1, SLC23A2, SLC25A13, SLC25A32, SLC25A33, SLC25A37, SLC26A2, SLC26A6, SLC29A1, SLC2A12, SLC2A13, SLC2A4RG, SLC35F2, SLC38A1, SLC38A7, SLC39A14, SLC39A8, SLC3A2, SLC40A1, SLC44A1, SLC46A3, SLC4A2, SLC4A7, SLC66A1, SLC66A3, SLC6A9, SLC75A1, SLC7A14, SLC7A2, SLC7A5, SLC7A8, SLC9A7, SLC9A9, SLC9B2, SLCO5A1, SLIT2, SLPI, SMAD3, SMAD7, SMAGP, SMAP2, SMIM3, SMOC1, SMOX, SNAI2, SNAPC1, SNCA, SNCAIP, SNTB2, SNX18, SNX21, SNX29, SNX30, SOCS6, SORBS2, SORBS3, SOX4, SOX5, SPATA13, SPATA18, SPATS2L, SPDL1, SPECC1, SPHK1, SPIRE1, SPOCK1, SPON1, SPRY2, SPTLC3, SRI, SRPX2, SSBP2, SSBP4, SSH2, SSH3, ST3GAL1, ST3GAL5, ST6GALNAC6, STARD4, STARD5, STC1, STC2, STEAP1, STEAP2, STK17B, STK24, STK26, STK38L, STOM, SULF1, SUN1, SUSD6, SVEP1, SYNE1, SYNE3, SYNGR2, SYNPO, SYT11, SYT14, SYTL2, SYTL5, TAC1, TACSTD2, TAF13, TANC1, TAOK3, TARS3, TBC1D16, TBC1D2, TBC1D9, TBL1X, TBL1XR1, TCEA3, TCF4, TCF7L1, TCIM, TDP2, TEAD2, TENM3, TENT5A, TEX10, TFB1M, TFPI2, TGFB1, TGFB1I1, TGFBI, TGFBR1, TGFBR3, TGIF1, TGM2, THBD, THEMIS2, THSD1, THSD4, TIAM2, TJP2, TK2, TKT, TLCD1, TLCD3A, TLK1, TLR3, TLR5, TM4SF1, TMC7, TMED8, TMEM119, TMEM132A, TMEM14A, TMEM150C, TMEM158, TMEM171, TMEM204, TMEM268, TMEM38B, TMEM41B, TMEM47, TMEM88, TMX4, TNFAIP2, TNFAIP6, TNFRSF10D, TNFRSF11B, TNFRSF12A, TNFRSF14, TNFRSF19, TNFRSF1A, TNFRSF21, TNFSF18, TNS2, TNS3, TOM1, TOX, TP53BP2, TP53I11, TP53I3, TRAM2, TRAPPC1, TRERF1, TRIB1, TRIM47, TRIP6, TRPA1, TRPS1, TRPV2, TSC22D1, TSHZ2, TSKU, TSLIG3C, TSPAN13, TSPAN2, TSPAN6, TTC28, TTC39C, TUBG2, TUT7, TWIST2, TXNIP, TXNRD1, TYMS, UBA5, UBA7, UBALD2, UBE2D1, UGCG, UNC13B, USP31, UTP25, UTRN, VAMP5, VCAM1, VCAN, VCL, VDR, VEGFA, VEPH1, VGLL3, VIM, VIT, VLDLR, VPS13A, VPS8, VWA5A, WASF3, WDHD1, WHRN, WIPI1, WLS, WNT2, WNT2B, WNT9A, WSCD1, XPO6, XYLT1, YES1, YIPF6, YRDC, ZBTB21, ZC3H7B, ZCCHC14, ZCCHC24, ZDHHC12, ZFHX4, ZFP36, ZFP36L2, ZFP90, ZMYM3, ZNF267, ZNF281, ZNF451, ZNF469, ZNF608, ZNF697, ZNF804A, ZSWIM4, ZSWIM5, ZSWIM6

Column: 41598_2018_34418_MOESM3_ESM.xlsx-GO-Term_UP-Unnamed_6
Caption: Supplemental Table 2
Genes (265): ABCA1, ABCG1, ABHD2, ABTB3, ADAM12, ADAMTS1, ADAMTS4, ADAMTS5, ADAMTS6, AGPS, AMIGO2, AMTN, ANGPTL4, ANKH, APCDD1L, ASPHD2, ATP2A3, ATRNL1, B3GNT2, B4GALT1, BCL2A1, BGN, BHLHE40, BMAL1, BMP2, BMP6, BPGM, CACHD1, CDH2, CDH6, CDK14, CDYL2, CEBPB, CEMIP2, CEP170, CHMP1B, CHRNA9, CLCF1, CLEC2B, CMTM3, CMTM4, COL10A1, COL4A1, COL7A1, COMP, CRISPLD2, CRLF1, CSGALNACT2, CUL4B, CXCL13, CXCL3, CXCL5, CXCL6, CXCR4, CYGB, DAAM1, DACT1, DCBLD1, DGKI, DHCR7, DHRS3, DOCK4, DPT, DRAXIN, DSG2, DUSP10, EDNRA, ENPP1, EREG, ESM1, ETV4, FAM180A, FAM20A, FAP, FBXO32, FGF2, FNDC1, FOSB, FOXO1, FSTL3, GABARAPL1, GALNT1, GDF15, GEM, GJA1, GLA, GLIS3, GMNN, GPAM, GPR161, GPR183, GSTO1, HAPLN3, HBEGF, HIF1A, HMCN1, HMOX1, HOMER1, HTRA3, HYOU1, ID1, ID3, IER3, IFIH1, IGF1, IL11, IL24, IL33, INHBA, IRS2, ITPRIP, IVNS1ABP, JARID2, JUNB, KCNH1, KCNJ15, KCNN4, KDM6B, KLF9, KLHL2, KLHL7, LAMA1, LAPTM5, LHFPL2, LIF, LIMK1, LMCD1, LRP4, LRRC15, LRRC17, LSAMP, LXN, LYPD3, MAP3K4, MED13, MEGF10, MET, MFSD12, MLLT11, MMP1, MMP10, MMP13, MMP3, MT1X, MTX3, NAMPT, NCS1, NETO2, NFATC2, NKD1, NOTCH2, NOX4, NPC1, NR4A2, NR4A3, NRP2, NUAK1, ODAPH, OLFM2, OSGIN2, OSMR, OSTM1, PCDH19, PDPN, PFKFB3, PFKFB4, PITPNC1, PLAT, PLAUR, PLEK2, PLEKHA1, PLXDC2, PMEPA1, PMP22, PNP, POLR1G, PRDM1, PRICKLE2, PRL, PRXL2A, PTGES, PTGS1, PTGS2, PTHLH, RAB27B, RAB31, RALA, RASD1, RASD2, RASEF, RASGRP3, RASSF8, RCAN1, RERG, RFLNB, RFTN2, RGS2, RGS9, RHOB, RIN2, RIPK2, RNF144A, RNF152, RSPO3, RTTN, SAT1, SCD, SDC1, SERINC5, SERPINE1, SGIP1, SGK1, SH3PXD2B, SIPA1L1, SIPA1L3, SKIL, SLC16A6, SLC19A2, SLC1A1, SLC2A13, SLC35F2, SLC46A3, SLC7A2, SLC7A5, SLC9B2, SMOC1, SMOX, SNX30, SORBS2, SOX4, SPHK1, SPRY2, SRPX2, STC1, STEAP1, STK24, STK38L, SULF1, SYT14, TACSTD2, TCF4, TGFB1, TLCD3A, TM4SF1, TMC7, TMED8, TMEM204, TMEM38B, TMX4, TNFAIP6, TNFRSF10D, TNFRSF12A, TNFRSF21, TNFSF18, TRIB1, TRPS1, TSPAN13, TSPAN2, UBE2D1, VCAN, VEGFA, VEPH1, WNT2, XYLT1, ZCCHC14

Column: 41598_2018_Article_34418.nxml--Gene_Symbol
Caption: response of oral fibroblasts to ABL, a whole genome gene assay was performed. Overall, 15**2**  Genes with at least 10x changes in oral fibroblasts exposed to ABLIL11IL33MMP10NOX4ADAMTS5MMP13PRG4BMP2COMPINHBAAREGCOL10A1CXCL5PMEPA1TSPAN13GPR183ESM1PTX3
Genes (18): ADAMTS5, AREG, BMP2, COL10A1, COMP, CXCL5, ESM1, GPR183, IL11, IL33, INHBA, MMP10, MMP13, NOX4, PMEPA1, PRG4, PTX3, TSPAN13
